Source: Rummagene, which extracts columns of genes from supplementary tables. Genes are given as human symbols even where the study used another organism, and not in the table's order.

Genes (1250): A1CF AACS AADAC AADACL2 AADACL3 AADACL4 AASDH ABCE1 ACAA2 ACAD11 ACAD8 ACADM ACADS ACADSB ACAT1 ACAT2 ACCS ACCSL ACD ACHE ACLY ACO1 ACO2 ACSM1 ACSM2A ACSM2B ACSM3 ACSM4 ACSM5 ACSS1 ACSS2 ACSS3 ACTA1 ACTA2 ACTB ACTBL2 ACTC1 ACTG1 ACTG2 ACTR1A ACTR1B ACTR2 ADGRE1 ADH1A ADH1B ADH1C ADH4 ADH5 ADH6 ADHFE1 ADK ADPGK ADSL ADSS1 ADSS2 AFMID AFP AGMAT AGTPBP1 AGXT AHCY AHCYL1 AHNAK AIFM1 AIFM2 AIFM3 AK1 AK2 AK3 AK5 AKAP13 AKT1 AKT2 AKT3 ALB ALDH16A1 ALDH18A1 ALDH1A1 ALDH1A2 ALDH1A3 ALDH1B1 ALDH2 ALDH3A1 ALDH3A2 ALDH3B1 ALDH4A1 ALDH5A1 ALDH6A1 ALDH7A1 ALDH8A1 ALDH9A1 ALDOA ALDOB ALDOC ALLC ALOX5 ALPG ALPI ALPL ALPP AMT ANG ANPEP ANXA1 ANXA11 ANXA2 ANXA3 ANXA4 ANXA5 ANXA8L1 AOX1 APCS APP APRT AR ARF1 ARF3 ARF4 ARF5 ARF6 ARHGAP29 ARID1B ARL1 ARL5A ARL5B ARPP19 ASB3 ASL ASPG ASS1 ASXL2 ATF2 ATF7 ATG5 ATIC ATN1 ATP1B1 ATP5F1A ATP5F1B ATP5F1C ATP5F1D ATP5PB ATP5PF ATP5PO ATP6AP2 ATP6V0C ATP6V1A ATP6V1H AZIN2 B2M B4GALT3 BCAP31 BCAR1 BCHE BCKDHA BCKDHB BCL2L13 BCL6 BCO2 BDH2 BHLHE40 BMERB1 BPGM BRWD3 BTBD1 BTBD2 BUD31 C6orf47 CAD CALM3 CALML3 CAPZA1 CAPZA2 CAT CAV1 CAV3 CBX1 CBX3 CBX5 CCDC102B CCN2 CCNB1IP1 CCT2 CCT3 CCT4 CCT5 CCT6A CCT6B CCT8 CD36 CD5L CD6 CD74 CDA CDC16 CDC5L CDK1 CDK2 CDK3 CDK5 CEBPD CEP152 CEP57L1 CHD8 CHDH CHEK2 CHRM2 CHRM4 CIAO3 CLIC1 CLIC2 CLIC3 CLIC4 CLIC5 CLPP CLPTM1L CLPX CLYBL CMPK1 CNDP2 CNOT7 CNPY2 COASY COL14A1 COL4A1 COL4A2 COQ7 COX6C CPAP CPS1 CREBBP CRNN CRP CRYL1 CS CSMD1 CSMD2 CSMD3 CSNK2A1 CSNK2A2 CSNK2A3 CSNK2B CSTF2 CSTF2T CTDP1 CTH CTNNB1 CTSA CXCR5 CYB5R1 CYB5R3 CYC1 CYCS CYP3A4 CYP3A43 CYP3A5 CYP3A7 CYP4F11 CYP4F12 CYP4F2 CYP4F22 CYP4F3 CYP4F8 CYRIA CYRIB CYSLTR2 DAG1 DBT DCTD DCTN1 DCTN3 DDX17 DDX3X DDX3Y DDX5 DECR1 DEGS1 DERA DES DGCR6 DGCR6L DHTKD1 DKC1 DLAT DLD DLG1 DLG2 DLG3 DLG4 DLST DMC1 DMGDH DNAJC10 DPT DPY30 DSP DUX4 ECHDC2 ECHS1 EEF1A1 EEF1A2 EEF1D EEF1G EEF2 EFL1 EFTUD2 EGFR EHHADH EIF1 EIF1B EIF2S1 EIF2S3 EIF4A1 EIF4A2 EIF4A3 EIF4G1 EIF5A EIF5A2 EIF5AL1 EIF5B EIF6 ELF1 ENO1 ENO2 ENO3 ENO4 ENOSF1 ENSA EP300 ERBB4 ERCC1 ERCC2 ERP44 ESD ESRRA ESRRB ESRRG ETF1 ETFA ETFB ETFDH EXOC5 EXOSC4 EXOSC5 EZH1 EZH2 FAAP24 FABP1 FABP12 FABP2 FABP3 FABP4 FABP5 FABP6 FABP7 FABP9 FAH FAHD1 FAHD2A FAHD2B FARSB FASTKD3 FBP1 FBP2 FBXO28 FCHO1 FCMR FDXR FECH FGF1 FGF2 FH FHL1 FHL2 FHL3 FHL5 FKBP1A FKBP1B FKBP4 FKBP5 FLCN FLNA FLNB FLNC FMO1 FMO2 FMO3 FMO5 FN1 FNDC3A FNDC3B FOXS1 FTCD FUS G6PC1 G6PC2 G6PC3 G6PD GABARAP GABARAPL1 GABARAPL2 GALE GALT GAPDH GAPDHS GART GATA2 GATA3 GCAT GCDH GCK GCLC GDI1 GDI2 GDPD2 GFAP GFM1 GFM2 GFPT1 GFPT2 GK GK2 GLDC GLIS3 GLO1 GLOD4 GLOD5 GLRX5 GLS GLS2 GLUD1 GLUD2 GLUL GMDS GMPPB GMPR GMPR2 GNPDA1 GNPDA2 GNPNAT1 GOT1 GOT1L1 GOT2 GPD1 GPD1L GPD2 GPI GPT GPT2 GPX1 GPX4 GRAP GRB2 GRHPR GRINA GRK2 GRK3 GSPT1 GSR GSTZ1 GTPBP4 GTPBP6 GUCA1A GUCA1B GUF1 GUSB H2AC1 H2AC11 H2AC12 H2AC14 H2AC18 H2AC20 H2AC21 H2AC25 H2AC4 H2AC6 H2AC7 H2AJ H2AX H2AZ1 H2AZ2 H2BC1 H2BC11 H2BC12 H2BC13 H2BC14 H2BC15 H2BC17 H2BC18 H2BC21 H2BC26 H2BC3 H2BC4 H2BC5 H2BC9 H3-3B H3-4 H3-5 H3C13 H3C7 H4C14 H4C7 H6PD HABP4 HACL1 HACL2 HADH HADHA HADHB HAGH HAO1 HAO2 HARS1 HAX1 HCFC1 HDAC1 HDAC2 HDAC3 HDAC4 HDAC5 HDAC9 HDDC3 HEY1 HEY2 HGD HIBCH HK1 HK2 HK3 HKDC1 HLA-A HLA-B HLA-C HLA-E HLA-F HLA-G HMCN1 HMGCL HMGCLL1 HNRNPA1 HNRNPK HPD HPS3 HSCB HSD17B10 HSD17B4 HSD3B1 HSD3B2 HSD3B7 HSDL2 HSF1 HSP90AA1 HSP90AB1 HSPA1B HSPA1L HSPA2 HSPA5 HSPA6 HSPA8 HSPA9 HSPB2 HSPD1 HSPE1 HTT IDH1 IDH2 IDH3A IDH3B IDH3G IFI27 IFI44L IFIT2 IFIT3 IFT88 IK IKBKE IL10RA IL17B IL18BP IMMT IMP4 IMPDH1 IMPDH2 IPMK IPO13 IQCB1 IREB2 IRF2 ISCU ISOC1 ISOC2 ITGB1 ITM2B ITPA ITPRID2 ITSN1 ITSN2 IVD IVNS1ABP JADE1 JARID2 JMJD7-PLA2G4B JUN JUP KALRN KARS1 KATNA1 KATNAL1 KBTBD6 KBTBD7 KCNH2 KCNH7 KCNMA1 KDM2A KDM5A KDM5B KDM5C KDM5D KDM6A KDM6B KLHL6 KPNA5 KPNA6 KPNB1 KRABD5 KSR1 KYAT1 KYAT3 L1TD1 L2HGDH LAG3 LAMB1 LAMB2 LDHA LDHAL6A LDHAL6B LDHB LDHC LDHD LENG8 LGALS3 LIMD2 LIPE LIPT2 LMNA LMNB1 LMNB2 LONRF3 LPXN LRRK2 LTB4R2 MACF1 MAD2L1 MADD MAN2A1 MAN2A2 MANBA MAP1LC3A MAP1LC3B MAP1LC3B2 MAP4 MAP4K1 MAPK11 MAPK12 MAPK13 MAPK14 MARVELD2 MAT1A MAT2A MAX MCCC1 MCCC2 MCEE MDFIC MDH1 MDH1B MDH2 ME1 ME2 ME3 MECOM MED13 MED13L MED23 METAP1 METAP2 METTL1 METTL14 MGST3 MIB1 MINPP1 MMAA MMUT MN1 MNDA MOB4 MPI MPP3 MPP7 MPST MRPL12 MRPL58 MRPS14 MSRA MT-CO1 MTHFD1 MTHFD2 MTHFD2L MTMR12 MTMR14 MTNR1A MTNR1B MTO1 MTR MTREX MVD MYH10 MYH11 MYH14 MYH9 NACA NACA2 NADK NADSYN1 NANS NAPA NAPB NARS2 NAT9 NCEH1 NCOR1 NCSTN NDUFA10 NDUFA12 NDUFA5 NDUFA7 NDUFAB1 NDUFB5 NDUFB8 NDUFS1 NDUFS2 NDUFS3 NDUFS7 NDUFS8 NDUFV1 NDUFV2 NEB NEDD8 NFATC2 NFKB1 NIP7 NIPBL NIPSNAP1 NIPSNAP2 NIT2 NMD3 NME3 NME8 NMI NOTCH3 NPHS1 NQO2 NR1I3 NR4A1 NR4A2 NRP1 NSA2 NTN4 NUCLEOLIN NUP62 OAT ODC1 OGDH OGDHL OLA1 OPA3 OPLAH ORC3 OSBPL9 OSGEP OTC OTUB1 OXCT1 OXCT2 OXSM P4HB PA2G4 PABPC1 PABPC3 PABPC4 PAF1 PAG1 PAH PAIP1 PAPSS1 PAPSS2 PARK7 PC PCBD1 PCCA PCCB PCK1 PCK2 PCNA PDCD11 PDF PDHA1 PDHA2 PDHB PDHX PDIA3 PDIA6 PDK1 PDK2 PDK3 PDK4 PDP1 PDP2 PDXDC1 PEPD PFAS PFKL PFKM PFKP PGAM1 PGAM2 PGAM4 PGD PGK1 PGK2 PGLS PGM1 PGM2 PGM2L1 PGM3 PGM5 PHGDH PIK3R1 PIK3R2 PIK3R5 PIM1 PIM2 PIM3 PIN4 PISD PKLR PKM PLEKHA7 PLG PLSCR3 PLXNB2 PMM1 PMP2 PMPCB PNP POC1A POFUT3 POFUT4 POLE POLR1C POLR2B POLR2C POLR3B POR POT1 PPAT PPIL1 PPP1CA PPP1CB PPP1CC PPP1R13B PPP2CA PPP2CB PPP2R5A PPP2R5B PPP2R5C PPP2R5D PPP2R5E PPP4C PPP6C PRCC PRDM16 PRDX1 PRDX3 PRDX4 PRDX5 PRDX6 PRKAA1 PRKAA2 PRKAB1 PRKAB2 PRKAG1 PRKAG2 PRKAG3 PRKCE PRKCH PRODH PRODH2 PRPF8 PRPH PSAT1 PSEN1 PSEN2 PSMA3 PSMC2 PSME2 PSPH PTGES2 PTGR1 PTGR3 PTPRC PYGB PYGL PYGM PYROXD1 QARS1 QRSL1 RAB5A RAB5B RAB5C RAB6A RAB6B RABGGTB RACK1 RAD51 RAD52 RBKS RBM46 RBM47 RBP2 RBP7 RD3 REXO2 RHOA RHOB RHOC RHOD RHOF RIDA RIMKLA RIMKLB RIPK2 RND2 RND3 RPE RPEL1 RPGRIP1L RPIA RPL10 RPL10A RPL10L RPL11 RPL12 RPL13 RPL17 RPL18 RPL18A RPL19 RPL21 RPL22L1 RPL23 RPL24 RPL26 RPL26L1 RPL27 RPL27A RPL3 RPL30 RPL31 RPL35 RPL36A RPL36AL RPL37A RPL38 RPL3L RPL5 RPL7 RPL7A RPL8 RPL9 RPLP0 RPLP1 RPS11 RPS12 RPS13 RPS14 RPS15A RPS16 RPS17 RPS18 RPS19 RPS2 RPS20 RPS21 RPS23 RPS24 RPS25 RPS26 RPS27 RPS27L RPS28 RPS3 RPS3A RPS5 RPS7 RPS8 RPS9 RPSA RSAD1 RSL24D1 RXFP3 RXRA RXRB RXRG SAE1 SAP18 SARDH SARNP SAT1 SCP2 SDCBP SDCBP2 SDHA SDHAF2 SDHB SDHC SDHD SEC61A1 SEC61A2 SEC61G SELENBP1 SET SETSIP SF3B1 SFN SFPQ SGCD SGCG SGCZ SHMT1 SHMT2 SIGIRR SIRT2 SIRT3 SIRT4 SLC12A4 SLC12A5 SLC12A6 SLC12A7 SLC25A18 SLC25A22 SLC25A3 SLC25A31 SLC25A4 SLC25A48 SLC25A5 SLC25A6 SLC2A1 SLC2A14 SLC2A2 SLC2A3 SLC2A4 SLC30A9 SLC36A1 SLC36A2 SLC36A3 SLC36A4 SLC40A1 SLC9C2 SMG1 SMU1 SNAPC3 SNAPIN SNCA SNCB SNCG SND1 SNRPA SNRPB2 SNRPE SNTA1 SNU13 SNUPN SNX1 SNX2 SOAT1 SOD1 SOD2 SOD3 SORD SPARC SPECC1 SPR SPTB SPTBN1 SQOR SQSTM1 SRP54 SRR SRSF10 SRSF11 SRXN1 ST3GAL2 STAB1 STAT1 STAT3 STAT4 STAT6 STX8 SUCLA2 SUCLG1 SUCLG2 SUMF1 SUPT7L SVEP1 SYK TALDO1 TARS1 TARS3 TAT TCAP TCF7L1 TCF7L2 TCP1 TEAD1 TEAD2 TEAD3 TEAD4 TERF1 TERF2IP TES TET2 TG TGFB1 THNSL1 TIGAR TINF2 TJAP1 TKFC TKT TKTL1 TKTL2 TMEM50A TMEM50B TOMM20 TOP2A TOP2B TOX4 TP53I3 TPH1 TPH2 TPI1 TRAF5 TRAP1 TRAPPC2 TRAPPC3 TRIM23 TRIO TRIP6 TRMU TRPC1 TSG101 TSNAX TST TTC19 TTF2 TTN TUBA1A TUBA1B TUBA1C TUBA3C TUBA3E TUBA4A TUBA8 TUBAL3 TUFM TWF1 TWF2 TXN TXN2 TXNDC5 TXNDC8 TXNL1 TXNRD1 TXNRD2 TXNRD3 TYMS UBA52 UBB UBC UBE2C UBE2N UBE2NL UEVLD UGDH UGP2 UMPS UNG UPB1 UQCRB UQCRC1 UQCRC2 UQCRFS1 URM1 UROC1 UROD UTY UXS1 VAMP7 VCAM1 VHL VIM VIRMA VPS25 VTN WARS1 WARS2 WDR13 WDR6 WDR88 WIPI1 WIPI2 WWTR1 XDH XPO1 XYLB YARS1 YWHAB YWHAE YWHAG YWHAH YWHAQ YWHAZ ZAP70 ZBTB2 ZBTB44 ZDHHC3 ZDHHC7 ZFP36 ZHX1 ZNF16 ZNF207 ZNF292 ZNF326 ZNF646 ZP2 ZP3 ZP4 ZW10 ZYX
Column: Table_1.XLSX-Table_S3-Human_ID
Caption: total of 319 proteins was identified consistently in EVs derived from UF medium cultures (**Supplementary Table S1**)  Click here for additional data file

Genes (103): ACO1 ACO2 ACSS1 ACSS2 ADSL AKAP13 ALDH1A1 ALDH1A2 ALDH1A3 ALDH1B1 ALDH2 ALDH5A1 ALDH6A1 ALDH7A1 ALDH9A1 ARHGAP29 ATN1 ATP5F1A B2M B4GALT3 BRWD3 CD74 CHD8 CHDH CLIC1 CLIC5 COL4A2 CPS1 CSNK2B CTNNB1 DHTKD1 DLD ECHS1 ETFDH FCHO1 FH FN1 FNDC3A FNDC3B GAPDHS GART GDPD2 GK GPI GSR HCFC1 HMCN1 HSPA9 IDH1 IFI27 IMPDH1 ITSN1 ITSN2 IVD LDHD LRRK2 MACF1 MADD MMUT MTHFD1 MTR MYH10 MYH11 MYH14 MYH9 NDUFS1 NFATC2 NFKB1 NIPBL NMI NUCLEOLIN PAPSS1 PAPSS2 PC PCCA PCCB PCK1 PCK2 PGK1 PGK2 PKM PLSCR3 POR PPP1R13B PTPRC PYGB PYGL SDHA SF3B1 SMG1 SPECC1 STAB1 STAT6 SVEP1 TG TKT TOX4 TRIM23 TRPC1 TTN UXS1 WDR6 ZNF292
Column: Table_1.XLSX-Table_S4-Human_ID
Caption: total of 319 proteins was identified consistently in EVs derived from UF medium cultures (**Supplementary Table S1**)  Click here for additional data file

Paper: PMC7359729
